Paper: PMC12833378
Source: Rummagene, which extracts columns of genes from supplementary tables. Genes are given as human symbols even where the study used another organism, and not in the table's order.

Column: Table1.xlsx-Sheet1-differentially_expressed_circular_RNAs
Genes (900): WRN HEY1 CPAP MAP1B TACR3 SCFD1 SMG1 ATP8B4 POLR2B IDH1 ZNF507 PTPRK OLR1 PNISR ANKRD28 HNRNPH3 CRIP2 FMN1 STAG2 GNL3 MYO5A KNSTRN ACSL4 CNOT1 HSP90AA1 ANGPTL4 CSE1L RBM41 MTHFD2 FXR1 AHCYL2 SPARCL1 GDPD3 PLS1 MACC1 BAZ1A MARCHF7 KIF20B PHF3 IFIT1 IREB2 NOC3L MSR1 SPDL1 UBA6 PLCH1 ACSS3 LYRM2 CHML FAM111B PLCB4 HIF1A FGD4 H4C3 OPA1 NCOA4 CEP350 CAPS CYBB IWS1 KRR1 SMARCA1 VGLL1 MFAP4 DDX21 SHPRH IFIT5 PCF11 PKIG ESCO2 ENOX2 ABRAXAS2 ZZZ3 ZFX SLC6A14 IFI44L GBP3 FMO1 OSBPL11 SECISBP2L ZNF701 H2AC20 FRS2 FANCI AP3B1 CWC22 CACNG4 VSIG1 PGM3 MYSM1 SNX2 CHD2 FBN1 WDR17 SF3A3 USP9X HHIP UFL1 KNL1 ME1 NSRP1 DOCK8 ZBTB38 MNS1 LSG1 ZNF594 USP32 MT1A RAMP3 RASEF ICAM2 CWF19L2 CCDC88A RABEP1 TUT7 IMPA1 BRIP1 CDC42BPA EIF2A GFPT1 FAP ZFYVE16 ICE1 LRRC32 ZNF468 RNF20 SLC7A2 TMEM205 NSF HBS1L SLC30A9 EHF IGF1 NLGN1 MGA ALMS1 LDHB SCN9A SAMD9L FMNL2 HMGCR LY6E FILIP1L H2BC7 WEE1 IL32 COG5 EXPH5 CDK1 ARHGEF38 RBM25 HMCN1 IFIT3 PUS3 H2BC4 CCT5 ODF2L LAMA2 LARP7 TMEM130 RAD50 MTM1 NKG7 CADPS2 HOOK1 PTER ROS1 API5 DHX36 CENPF CUL2 LGR5 PDE8B SMC2 PCM1 MAPK6 TMEM100 GNLY DIS3 KIF16B FAM204A DHX29 EIF5 EIF2S2 MBD4 RPS6KA3 UTRN IARS1 CASK SLC7A11 RB1CC1 SYNE1 EIF2AK4 SELENOM SPICE1 SEMA3B RICTOR VCAN ANKRD36C IFT57 TOPBP1 FASTKD2 DNM1L IL18 CCDC171 RDX NIPBL SYNE2 FAM167A MKNK2 LRPPRC PDE4DIP RARRES2 EIF3A MFN1 SULF1 GALNT1 PAXBP1 ERI2 ANGPT2 USP34 SPAG9 UPF3B SNX25 NOL8 BOD1L1 CEP170 RAPGEF6 NRN1 ITGA2 SMC6 GPR34 MSANTD4 CD163 BZW1 HSPA13 PLEKHA5 SACS SESTD1 BTAF1 GTF2H1 GAS2L3 SLC41A2 IQGAP1 CFTR ITGA3 PDE1A NUCB2 EPRS1 ZNF429 HSDL2 FXYD1 GDI2 ANK2 EXOC5 AOC3 KPNA3 WASHC5 SP100 TMEM109 ZFP62 IVNS1ABP WBP4 TARS1 ATP6V1C1 ATP10D TOP1 PGM2 CALD1 ODR4 ROCK1 VPS45 H3C11 ZNF614 DOCK11 WDR75 ASCC3 TBK1 ATRX GSTT1 ZNF644 DLGAP5 ACADL FCHO2 CHUK ZNF302 MYO5C TSHZ2 BACH1 HERC6 PRELP SREK1 GATA2 ZNF24 BLZF1 RNF6 PYROXD1 SPART KTN1 ANKRD36B AGR3 CDCA7L EGFL6 PRDX5 SMC3 ETFDH HIPK3 IPO5 DOP1A ERV3-1 PHKB HSPD1 CEP70 TTK KIF18A WDR43 MYO9A FIG4 AQP9 FRK FKBP14 GPR146 CAND1 SRBD1 SEL1L R3HCC1L THUMPD3 GPX8 MPDZ BTNL9 CLTC PPIG RASIP1 USO1 FSTL3 AKAP9 HSPA9 TM4SF18 NAA15 IPO7 PPIP5K2 MNDA SCN4B HOXA4 PBRM1 ARHGAP15 ZNF799 H2AC8 CKAP5 POLD3 RIGI WDR3 DST SHOC2 RAD51AP1 OSBPL8 TWF1 NARS1 SSX2IP ACAT1 MMUT PJA2 ZNF638 TDO2 ANGPTL1 PUS7L WDHD1 FADS3 COPB2 ZC3H13 ADM NIN MELK PHF20L1 DHX9 CDC5L TAF2 CAPN7 ANKRD22 GEN1 LRP2 FHL5 LYSMD3 SDAD1 CTR9 SH2D3C DLD DTX3L ZNF84 VPS8 PIBF1 GGTLC1 DOCK10 SKIC3 GCC2 HOOK3 DMXL2 VPS13B ZNF146 LPAR3 SMC4 DNTTIP2 SUPT16H ZNF260 MTUS1 ARRDC3 FERRY3 ZNF350 WFS1 ARMC8 BRD10 MOSPD2 ABCE1 BLTP1 STAM2 CRYBG3 AZI2 NR1D2 MYOZ1 ANKRD50 XCL1 CEP290 CCDC59 ZNF615 PARP9 PARP4 HACD3 ABCA6 SCGB3A1 XRN1 HNRNPA2B1 GOLIM4 SLU7 CALU RNMT GTF3C3 DDX1 ARHGAP21 TRIM2 CTNNB1 EIF4B EIF2AK2 ASPM ZNF292 FMR1 VPS41 ITPR2 LRRCC1 ZNF28 PRPF40A DIAPH2 U2SURP JMJD1C KIF11 UTP20 PNPLA8 VPS13A ARHGAP11A EXOC1 RBPJ CORIN CEP57 DDX18 ZNF441 ACSM3 PLIN2 CCP110 RSPO3 SLC10A5 TTC3 RAP1GDS1 CLEC14A TSLIG3A FAM184A CLDN5 DNASE1L3 LGALS8 ACADSB ZBTB41 COX7A1 ANK3 PRF1 ROCK2 NBN EIF2S1 SLC1A3 EPS8 MCM8 FRMD4B TIPARP RPAP3 RIOK1 ALDH1L2 ANKRD12 C12orf75 KIF23 ADAM10 ESF1 ATP6V1D CEP55 IDE P2RY12 SMARCA5 FAM171B DMTF1 PSME4 ERGIC2 CCDC102B ECPAS CCNB2 VPS35 ZNF841 TPX2 TASOR2 CENPU F13A1 TMF1 RBBP8 USP8 PUS10 CNTRL SCAF11 NUP88 LTN1 RRM1 IFT74 XAF1 ANKRD36 POLK GOLGA5 XRCC4 LRRC17 RANBP6 CP PTPN13 MFNG TLR1 ACSL1 MTRR MIS18BP1 RASGEF1B DARS1 COPS2 PDGFD PPP1R12A CLOCK MECOM DPP4 IFT80 MCTP1 CFAP44 ZBTB1 USP16 CPLANE1 SCN1A CCDC141 IFI27 MIS12 HCST FREM2 ZFAND1 FGFR4 ELAPOR2 KLHL4 EPHA4 EDN1 THOC1 MORF4L2 PRP4K ZNF91 VPS13C IPO8 CHD1 ZNF140 FNIP1 SLCO4C1 PLCB1 POSTN LTBP4 RECQL TET2 C7 GOLGA4 DCPH1 SCAPER TAF1B TFRC ECRG4 PRPF18 CHEK1 IBTK CLEC3B RANBP2 RABL3 SVBP H2AC21 KLK11 RAD21 CEP295 TTC21B SMARCAD1 DNAJC13 MIOS HEATR1 NAPG COPS4 DEPP1 RNF19A EEIG2 PMPCB TBX2 AGL CFB CCDC14 CFAP97 ITGA6 CENPE ZC3H15 TRIP11 GDAP2 DDIAS HIF3A IFI16 DLL4 HOXA5 SMC5 CKAP2 VRK2 ZNF267 USP47 SOSTDC1 MIER3 TOM1L1 ABCB7 DOCK7 SLC16A6 PLK4 TNNC1 GAPT NCAPG ST6GALNAC6 WDR36 MYCBP2 BDP1 TAOK3 PPP1R9A TEC TFEC ZNF780B VEPH1 ITGB8 RFC1 KYNU CFH AOX1 KIAA0825 TOP2B DNAJC21 DEXI BIRC3 SUCLA2 MET MRC1 ACACA PSMD1 PI15 SLK SNW1 ZNF845 FARSB ZEB1 SUCNR1 FER SOCS4 HECTD1 TANK ZNF14 MPP7 TXLNG NUCLEOLIN LARS1 RIOK2 STEAP1 NCOA7 ZNF175 SRPK1 DNAJC3 TDP2 LRRK2 ECHDC1 TPR MTREX FABP3 TBC1D15 RAB27B COPB1 MKI67 SCYL2 ITSN2 TTN ZNF37A KIF5B CCDC80 AQR NPM1 CD82 CA4 RSL1D1 ANKIB1 ARFGEF1 SF3B1 BROX EIF5B DDX52 CUL3 HIGD1B CHD9 UBXN4 ERBIN ZNF148 MMP1 HINT2 AGPS FCN3 PWP1 FGFBP2 ZNF737 RAB3GAP2 SPOCK2 FGF7 KMT5B NAE1 UBR3 BBX BAZ2B ADRB1 MS4A15 C1orf198 LTV1 APC CST7 OGN ZNF518A SETX RPGRIP1L FIBIN ATR FRYL ATP8A1 ZNF75A SGO2 PAPOLA PIP5K1B RAI14 HSPH1 ZNF518B ATP2B1 CD38 PIK3CB NEXN FAT1 S100A4 UPF2 MAP7D3 HSD17B4 IQGAP2 STK38L CDKL5 DDX3X BRWD3 PHIP DICER1 CREBRF EIF3M KMO UBR5 ST8SIA4 ITGB6 ARID4A FBXO38 MMP8 DDX10 FAM111A PSMD5 EML4 PUM3 KIF20A SLTM RASGRP3 TRIP12 IL13RA2 BTBD8 PIK3C2A IGSF6 ADGRV1 GALNT7 NUSAP1 ZNF675 PLA2G4A VPS50 EPC2 NOP58 GOLGB1 MYO1B ARRDC4 ATP2C1 GNL2 ZNF33B NRDC EEA1 DDX60L TIGAR SLC5A8 THOC2 KIF21A UPK3B WASHC4 NBEA RAMP2 KNTC1 TRNT1 ZNF33A ZNF106 FAM91A1 C5 FMO5 PSAT1 ATP6V1A PLRG1 MIA3 ECT2 DNAJC10 BCAT1 STK32A BCLAF1 KCNMB4 MTMR2 LBH RSRC1 ABCC9 NDRG4 PBDC1 MYOF N4BP2 PPT1 ZNF277 USP15 SRFBP1 CFI GAS6 MDM2 S100A3 HLTF TIE1 ERCC6L2 SLC4A1AP SAMD9 AREG ZNF654 ELP1 EFL1 DMXL1 FOXF1 FNBP1L DCLK1 LIMA1 PARP14 AIDA SRP72 DSP UGP2 TMEM87A BIRC6 BRCC3 MAL PPP1R14A POLR3B IFIH1 QSER1 AGR2 TAX1BP1 ANLN ARHGAP18 SDCCAG8 NRIP1 PLS3 NDUFA3 SGMS2 TNPO1 TOP2A AHI1 TLR2 INHBA TPP2 SPP1 VIPR1 DSG2 SACM1L CA1 PALS1

Column: Table1.xlsx-Sheet1-Unnamed_7
Genes (5): HBA2 SLC7A6 TMSB4X MCM2 TENT2
